Paper: PMC12675003
Source: Rummagene, which extracts columns of genes from supplementary tables. Genes are given as human symbols even where the study used another organism, and not in the table's order.

Column: thnov16p1006s1.pdf-3-CD3
Genes (8): CD19, CD27, CD4, CD8A, ITGAE, ITGAM, ITGAX, NCR1
